Paper: PMC11926649
Gene lists read by software from the paper's tables and supplementary files (Rummagene). Names were converted to human gene symbols, whatever the organism studied; row order is not kept.

Column: HEX-28-e70144-s001.docx-3-
Genes (18): RPS19, RPS23, RPS18, RPS15, RPS28, RPS5, RPS25, PSMD1, RPS20, FAU, RPS26, RPS27, RPS16, RPS29, RPS17, RPS13, RPS24, RPS21
